Paper: PMC12055095
Gene lists read by software from the paper's tables and supplementary files (Rummagene). Names were converted to human gene symbols, whatever the organism studied; row order is not kept.

Column: medi-104-e42299-s001.docx-0-Gene
Genes (15): IL1RAP, MYD88, EGFR, AIFM1, GZMB, AKT3, BMF, IL6, PIK3CA, CDKN2A, BNIP3, FADD, AKT1, RIPK1, IRAK1

Column: medi-104-e42299-s002.docx-0-Gene
Genes (6): AKT3, EGFR, CDKN2A, AIFM1, BNIP3, IL1RAP
